Paper: PMC4050971
Source: Rummagene, which extracts columns of genes from supplementary tables. Genes are given as human symbols even where the study used another organism, and not in the table's order.

Column: v1.xml-Table_2-Symbol
Genes (27): AKAP5, ARF5, ATXN1, CADM3, CAMK2A, CAMK2N1, CDH1, CLSTN3, DDR1, DLG4, EHD3, ENPP1, EPN1, FBXO10, GABRB3, HTR2A, HTR3A, KCNJ4, KLK8, LIN7A, MSLN, SERPINF1, SLC6A13, SLC6A20, TRH, UNC5A, WFS1
